Source: Rummagene, which extracts columns of genes from supplementary tables. Genes are given as human symbols even where the study used another organism, and not in the table's order.

Genes (9): SOX9, HNF4A, FOXO1, HNF1B, FOXA2, PROX1, SOX4, ONECUT1, GCK
Column: 11658_2025_Article_790.nxml-Table_1-Gene_family

Paper: PMC12495751
